Paper: PMC12835041
Source: Rummagene, which extracts columns of genes from supplementary tables. Genes are given as human symbols even where the study used another organism, and not in the table's order.

Column: 12035_2025_5597_MOESM2_ESM.xlsx-A-Variable
Genes (45): ABCG2, ALDH7A1, B4GALT2, CAV1, COX6C, COX7B, DBI, DDAH1, EEF1E1, ENO1, FASTK, FAT1, GCSH, GGCT, GNG12, GSTM3, HMMR, HSP90AA1, HSPG2, MT-ATP8, NDUFA1, NDUFS5, NSDHL, NUDT11, PHGDH, PPARG, PSAT1, PTGR1, PYCR1, RAC3, RPL11, RPL22L1, RPL23, RPL26, RPL39L, RPL7, RPS24, RPS7, SDC1, SDC4, SQLE, STXBP1, TK1, TNFRSF21, TYMS

Column: 12035_2025_5597_MOESM2_ESM.xlsx-B-Variable
Genes (58): ADAMTS15, ADORA2B, B4GALT2, BIRC5, CCN1, CCT2, CD109, CDC20, CDC25A, CDH2, CDK1, CETN2, CHST10, COL7A1, DCAF13, EEF1A2, EEF1E1, EIF3B, FASTK, GCSH, GNG12, HSPG2, INHBB, LAMC1, LRRC49, MGAT5B, MMP2, MRPL11, MRPL3, MRPL32, MRPL47, MRPL51, MT-ATP8, NRG1, PAF1, PCNA, PFDN2, PPARG, RAB23, RAB3B, RPL11, RPL22L1, RPL23, RPL26, RPL39L, RPL7, RPS24, RPS7, SATB2, STC2, TIMM17A, TOP2A, TRIM47, TTLL7, TUBB3, TUBB6, VBP1, WFS1

Column: 12035_2025_5597_MOESM2_ESM.xlsx-D-Variable
Genes (40): ABCG2, ADAMTS15, AJUBA, ANXA2, ATP1B1, CACNG4, CCN1, CDK1, CDKN2C, CHD5, COX6C, COX7B, FASTK, HMGA2, HSP90AA1, HSPA4L, HSPE1, HSPG2, IGF2BP3, LMNA, MAPK11, MT-ATP8, RPL11, RPL22L1, RPL23, RPL26, RPL39L, RPL7, RPS24, RPS7, SDC1, SDC4, SH3BP4, TNFRSF21, TNNT1, TPM2, TUBB3, TUBB6, WFS1, WWTR1
